Paper: PMC7078463
Source: Rummagene, which extracts columns of genes from supplementary tables. Genes are given as human symbols even where the study used another organism, and not in the table's order.

Column: mBio.00047-20-st001.docx-0-Gene_Symbol
Genes (208): ABLIM3, ACRBP, ACTN1, ADAMTSL4, ADM, AIM2, AK5, AKAP19, ALAS2, ANKRD22, ANXA3, ARL16, ATP6V0A1, ATP8A1, BEST1, BTG1, BTK, BTN3A1, CA2, CASP4, CASP8, CAVIN2, CCDC144A, CCL5, CD55, CD69, CD83, CDC6, CDCA5, CDK5RAP3, CENPT, CLC, CLEC12A, CLEC7A, CLK2, CLU, COL10A1, COPS6, CREB5, CREM, CSF2RB, CSNK1G3, CTSA, CTTN, CXCL2, CXCL3, CXCL5, CXCL8, CXCR2, CXCR4, CYB561, CYP1B1, CYP2F1, CYTH4, DAPP1, DDIT4, DDX47, DGAT1, EGR1, EGR2, ELOVL7, ENKUR, EPPK1, EREG, EXOSC3, EZR, F13A1, FAXDC2, FCGR1A, FCGR3B, FOXP1, FPR2, FSIP1, G0S2, GABBR1, GATA2, GBP1, GBP5, GHITM, GK, GMPR, GNG11, GNLY, GOLGA8A, GPR183, GSDMB, H2AC11, H2AC8, H2BC12, H2BC14, H2BC21, H2BC5, H2BC9, HBEGF, HGD, HIF1A, HP, HSPA6, IL1B, IRS2, ITFG2, ITGA2B, ITGAX, ITGB3, JUN, KCNJ15, KCNJ2, LCN2, LGALSL, LILRB1, LRRC8C, LTBP1, LTO1, MAP3K7CL, MARCO, MCM7, MKI67, MLH3, MND1, MPHOSPH8, MPIG6B, MPP1, MTMR11, MTURN, MUC12, MYH3, MYL9, MYLK, NAMPT, NFE2, NLRP2, NR4A2, NR4A3, NRGN, OLR1, OR2B11, OSM, OST4, PAQR6, PARP9, PBXIP1, PCLAF, PDE4B, PDE4D, PDGFA, PDLIM1, PF4, PFKFB3, PILRB, PLAUR, PLCXD1, PPBP, PPP1CB, PPP1R14A, PRKAR2B, PSMB9, PTGS1, PTGS2, PZP, R3HDM4, RAB24, RABL2B, RETREG1, RGS1, RGS18, RRM2, S100A9, S100B, S100P, SEC31B, SERPINB2, SH3BGRL2, SLAMF7, SLC25A37, SMOX, SOD2, SPARC, SPDYE2, SPX, STEAP4, STX4, TCIRG1, TGOLN2, THBS1, TIPARP, TNFAIP3, TNFRSF1A, TNFSF10, TOP2A, TPM1, TPM2, TRAFD1, TREML1, TRIM58, TSC22D1, TSPAN33, TYMS, UBXN11, USP36, VSIG2, WBP2, WDR55, XK, ZBTB10, ZC3H12D, ZNF226, ZNF609, ZWINT
